Paper: PMC8567656
Source: Rummagene, which extracts columns of genes from supplementary tables. Genes are given as human symbols even where the study used another organism, and not in the table's order.

Column: 12863_2021_Article_1002.nxml--Gene
Caption: We predicted the TFBS changes of the four SNPs (19:g.3711387**2**)  Transcription factor binding sites (TFBSs) prediction for NGFR and ARNTL genesNGFRGOSR219:g.37113157C > TFEVETV6CGATA119:g.37112276C > TSOHLH2ARNTLOSR1PAX5TFAP2CAHOXC8MZF1TBX6
Genes (13): BMAL1, ETV6, FEV, GATA1, HOXC8, MZF1, NGFR, OSR1, OSR2, PAX5, SOHLH2, TBX6, TFAP2C
